Paper: PMC6102394
Source: Rummagene, which extracts columns of genes from supplementary tables. Genes are given as human symbols even where the study used another organism, and not in the table's order.

Column: fmed-05-00218.nxml--Symbol
Caption: of correlation between anti-Dsg autoAb titers and disease activity in a subset of patients (**2**)  Ranking evidence for non-desmoglein antigensCHRNA9ANXA9DSC3TPOCD2CD33CD36CD37CD40CD84CEACAM6CHRM1CHRM3CHRNA5CHRNA10CHRNB4DSC1DSC2HBE1ICAM1IGHG2IL1RAPL2IRF8NMNAT2PECAM1PKP3PMP22ATP2C1ANXA8L1CD1BCD32CD88CDH8CDH9CHRM4CHRNA3, –A5, A7, –A9, A10, –B2, and –B4CHRNDCHRNECOL21A1COLXVIICYB5BDSPECADFCER1FHGBP1AHLA-DRAHLA-ENDUFS1PDHA1SCL36A4SOD2
Genes (45): IL1RAPL2, FH, CEACAM6, CHRNA5, NDUFS1, CYB5B, CHRNA9, CHRM1, CHRNA10, CDH8, IRF8, HLA-DRA, PMP22, DSC1, HLA-E, ANXA9, CD36, NMNAT2, CHRM4, CDH9, CDH1, PECAM1, CD37, CD40, CHRNE, CD33, CHRND, CD84, CHRNB4, TPO, ICAM1, PKP3, DSP, ATP2C1, DSC2, CD1B, SOD2, CD2, DSC3, COL21A1, C5AR1, HBE1, CHRM3, PDHA1, ANXA8L1
